Paper: PMC11484630
Gene lists read by software from the paper's tables and supplementary files (Rummagene). Names were converted to human gene symbols, whatever the organism studied; row order is not kept.

Column: fmed-11-1455964.nxml-Table_2-Target
Genes (5): CCND1, ESR1, MAPK14, STAT3, TP53
